Source: Rummagene, which extracts columns of genes from supplementary tables. Genes are given as human symbols even where the study used another organism, and not in the table's order.

Genes (25): HRAS, OSBP2, NEDD1, YAP1, MAGI3, FADD, STRN3, UBE2A, CORO7-PAM16, NEDD4, RAB23, TCAF1, LLPH, VPS13A, DAG1, ECE1, BECN1, GAK, TRAPPC12, SNX8, OSBPL11, VPS4B, VPS29, OPTN, PIGK
Column: v319.xml-Table_1-Proteins

Paper: PMC10922586
